Paper: PMC6781368
Source: Rummagene, which extracts columns of genes from supplementary tables. Genes are given as human symbols even where the study used another organism, and not in the table's order.

Column: 13148_2019_723_MOESM2_ESM.xlsx-different_genes-Unnamed_9
Caption: this end, after exposing to a series of concentrations of chidamide or MI-3 for **2**  Table S1. List of all genes that were differentially expressed in cells exposed to MI-3, chidamide, or both, in which 635 overlapped genes shown in the Venn Diagram (Figure 3C) as well as 59 genes indicated by a square (Figure 3D) are highlighted in pink and yellow, respectively. (XLSX 1820 kb)
Genes (628): SIGLEC6, WHRN, CADM4, SLC17A7, DOCK9, HS1BP3, SLAIN1, ATF5, SESN3, CHI3L1, CDC42EP5, LAT, TRIP10, THSD4, S100A16, GABRP, LY6D, S100A14, CARMIL1, JUP, PMEL, CDH1, CHST3, MARCO, GCNT3, EBI3, RAP1GAP, KRT6A, ADI1, ABHD1, VASN, GPR162, GBP3, RIN2, TLE6, KRT19, FGFR4, DLL1, DSG2, GPAT2, PARM1, GPR183, ELF3, GGT5, SCEL, PAQR8, SPRR2D, SALL2, TMPRSS13, TCEA2, RGPD5, KLRC4-KLRK1, HSPB8, MMP10, SPTBN2, TNFAIP2, PRSS27, PXDN, SEMA6C, SEMA3A, UBTD1, RAB25, AMOTL2, RENBP, CHAD, GPRC5A, KCNK1, ROPN1L, SLC35D2, PRSS8, PHLDB2, NRCAM, CEACAM19, C19orf38, SMIM24, ODAD3, CD248, CD24, PRSS23, OLIG2, EXD3, ZNF775, POLA1, EGFL7, DHX58, ABTB1, IQSEC1, NGF, CLSTN3, WNT5A, HLA-A, C12orf75, DEGS2, ARHGEF17, OBSCN, PFKFB4, G0S2, PPM1J, HDAC11, IL33R, KCNQ1, ITGB8, EZH2, SGMS2, COL1A1, SRGAP3, REC8, MET, PORCN, GPR20, PSCA, CDRT4, RAB26, HEYL, ADCY4, MYBPH, TNXB, RNASE4, METTL27, PDLIM4, DSP, DDR2, TBC1D26, TJP3, PELI2, MFGE8, AZIN2, DKKL1, SFN, GJB3, ACVRL1, TMEM176B, SNAI2, EPCAM, NALF2, ABHD4, SERPINE1, MYO1E, CDKN2B, LMTK3, ZBTB7B, DDAH1, CELSR2, CCDC74A, PFN2, CLGN, PTGIR, NTNG2, OPN4, SNX32, FOXO1, ANXA8, CDH13, MAP1B, REEP6, APOL3, MAPT, ADGRG1, MYO1B, SULT1A3, RHEX, SARDH, PHLDB1, BRSK1, APOE, CD6, AKAP12, TFAP2A, PIK3IP1, PLTP, EFEMP2, NRP1, GDAP1, TMEM8B, GET1-SH3BGR, F2RL1, GPR75, FAT1, DKK3, CDHR4, GRIN2D, TUBB2A, SLC67A1, PACS1, CLDN1, MTSS1, TM7SF2, YPEL4, NDUFC2-KCTD14, P3H3, THBS1, SLC25A29, SCAMP5, FAM25A, PCSK4, SLC29A4, CALD1, COL5A1, CCR10, PIMREG, MMP3, DOCK1, BCL9, C1QTNF4, RCOR2, NPAS2, ERMN, KIF26B, SLITRK5, CD7, VNN2, UCHL1, UBE2L6, FARP1, MAGED1, SLC7A8, S100A1, ARRDC3, LTBP4, MSC, ARAP3, CIB2, ANGPTL4, LRRC4B, CD72, DPEP2, CAVIN3, LAMA1, SERPINE2, ITGAX, KLF5, CNN3, MST1, NCR3, LCN2, TBC1D10A, KLHDC8B, SLC44A2, PLSCR3, KLHL4, HABP4, BMP2, ATP9A, ABCA7, EPAS1, AKR1C2, IGSF8, HSPG2, ATP8A2, BSPRY, IL11RA, SIRT4, GPC2, TSPAN1, MYO5B, LST1, SNTA1, TMEM273, HSD17B14, COL6A3, ADSS1, RNF213, EFNB2, MPPED1, FBP1, ELFN1, TLCD3B, EDA2R, SH2D5, SMARCD3, CDKN1C, ANXA2R, UNC13A, SMIM1, GALT, TMEM187, PLEKHN1, GDA, CELSR1, ASIC3, EPHX1, LSR, SEMA3C, TMEM255B, ATP7B, TEAD1, BLVRB, ATOSB, TTC39A, HIPK2, LAD1, COL24A1, EIF3CL, PLCD1, FGF2, ITGAM, A1BG, SPEG, HES7, PPL, MDK, NOXO1, MAGOHB, SETBP1, SYNPO, CYP2S1, RTN4RL2, RNF217, TLR4, ADAMTS10, SLC13A3, OSBPL10, GPR157, FCER2, NIPSNAP1, CD79B, HSPA6, SPATA20, THBS3, DBNDD1, RAG1, BTBD8, MAL2, SERPINB10, PDE4B, ATP2B2, ABCC3, FNTB, EHF, ACSF2, GREM1, PXDNL, SPARC, ABCA1, HSD11B1L, TUBB4A, SSH3, WNT5B, NT5E, IFIT2, FKBP1B, LILRA6, PRR36, ST6GALNAC2, PLD3, PCDH1, AVPR2, CD5, TM4SF1, NLGN2, SORL1, BGLAP, NTN4, TNC, OTOF, CDC42BPA, GPSM1, CDC42EP1, MAST1, HRC, TMEM191B, GABBR1, CDK18, PSMB9, AFAP1, GDF15, NFAM1, PROSER1, IL1B, CLDN4, ZDHHC1, PAMR1, EPSTI1, PRPF40B, SERINC2, OPRL1, TMEM45A, MUC4, SERPING1, ACBD4, PIK3R6, LARP6, GNG12, LRRC75B, BRSK2, KIRREL2, COBL, MELTF, FSTL1, PTPRH, STARD5, MAP7, TNNT1, BOK, ARHGAP29, AMY1B, ICAM5, CD9, HP, EGFR, PCOLCE, SCX, PNPLA7, RNASE2, LYRM9, PLAAT4, RIMS3, MYOM1, ADAMTS5, RUFY4, RNF215, FGFBP1, DUSP4, TP53I11, KRT7, C3orf18, NUPR1, SERPINF2, EVI5L, PLS3, M1AP, TMEM119, ADAMTS2, MLXIPL, CCN2, CGN, TACSTD2, TMEM63C, ZNF541, AP1M2, CLIC3, PAWR, CLDN7, DNAJB5, CD36, TMEM200A, SLC27A1, IQSEC2, S100P, PAQR6, ANG, SEMA6B, NR2F2, TMEM45B, AREG, PXDC1, PIAS3, FGFR3, SCNN1D, ALDH1A3, ACE, LAMC2, GTF2H2C_2, CBX7, JPH2, SLPI, MAP3K15, TPBG, KLHDC7B, ATP8A1, CCL2, TJP1, GXYLT2, BCL2A1, USP35, SGSH, GARIN5A, IFITM10, NUDT16, RASD2, MPZ, CLDN3, BCAN, LDHD, PDSS1, TRIM3, TMEM9, AICDA, SIRPG, GAL3ST1, MYL9, BCL3, APOBEC3G, GNG7, ZP3, ACAP1, TFPI2, NOXA1, HLA-DMA, APBB1, GCOM1, MTPN, CAPN12, SH3TC1, NCKAP1, PLD2, PTPRU, GAA, LCAT, SOX17, VAT1, APLP1, NRN1L, GBP2, PCP2, CRACR2B, C1orf116, ENTPD3, ALDOC, RRAS, ARHGEF5, MISP3, HK3, MUC5B, STC1, BLVRA, YPEL3, COL12A1, ZFYVE28, COL6A2, NCF2, IL17RE, STX1B, RHPN1, CRAT, CHRNA6, COL1A2, CERS4, GSDMB, CCNE2, CCL4L2, LUM, KASH5, SYNE1, MAPK8IP1, CCDC136, TRIM74, ANXA3, SMPD1, B3GALT4, KLHL30, GPAT3, KLK1, CRYL1, TEX19, CD59, SAMD9L, SDS, AEBP1, TREM1, RIMBP3C, ANKRD24, UNC5B, C5AR2, GIPR, ZNF219, ZNF467, DNAJC5B, DOCK6, TRIM2, AGPAT4, SEZ6L2, CYP1A1, FAM171A2, CFAP99, TPTEP2-CSNK1E, ARPIN-AP3S2, FOXQ1, SLC25A42, AGR2, MAST3, TNNI3, ADAMTS13, MMP1, MUC16, MME, TSPAN33, ANKFN1, MYO15A, CCN1, CLIP4, SH3BP4, TUSC3, BTN3A3, OSMR, PRX, PTPRM, CASTOR1, LHPP, TMEM176A, DAB2IP, KIF3C, GRIK5, SYT3, ACRBP, OSBPL5, EGR1, MAPK15, COBLL1, CLIP2, GABARAPL1, RASGRP4, S1PR5, MPP2, RND3, MSLN, VEGFC, LRFN1, SPATC1L, HLA-DQB1, IGSF1, PGBDF, LAMB2, DHFR, CAMK2N1, CERCAM, SAT1, NPR1, COLQ, TMEM132A, PRRX1, PIF1, SIRPB2, HSPE1-MOB4, HCN2, FLRT2, DACT3, COL4A2

Column: 13148_2019_723_MOESM2_ESM.xlsx-different_genes-Unnamed_11
Genes (59): RNASE2, MYO1E, JUP, CHI3L1, MYL9, NCR3, TMEM200A, MAP7, CD5, FCER2, CAMK2N1, CARMIL1, TLR4, IL1B, TUBB2A, TTC39A, SIGLEC6, GPAT3, SYNE1, GDAP1, CD9, TMEM273, CD36, NCF2, SPARC, TMEM45A, RHEX, LUM, HP, RIN2, MYO1B, TMEM132A, CGN, CD59, DOCK9, CCL2, SLPI, BCL2A1, PXDNL, DAB2IP, COL1A1, EPAS1, BMP2, WNT5B, TREM1, ADGRG1, NRP1, DUSP4, ADAMTS5, CCL4L2, MAGED1, ALDH1A3, GPR183, EPSTI1, SERPING1, IFIT2, MYBPH, MTSS1, PFN2
